Paper: PMC12650110
Gene lists read by software from the paper's tables and supplementary files (Rummagene). Names were converted to human gene symbols, whatever the organism studied; row order is not kept.

Column: biomimetics-10-00747.nxml-Table_4-Function; biomimetics-10-00747.nxml-Table_5-Function
Genes (10): ATP5PF, F10, F11, F12, F2, F3, F5, F7, F8, F9
